Gene lists read by software from the paper's tables and supplementary files (Rummagene). Names were converted to human gene symbols, whatever the organism studied; row order is not kept.

Genes (21): CCL11 CCL13 CCL19 CCL2 CCL21 CCL3 CCL5 CCL7 CCL8 CXCL1 CXCL10 CXCL11 CXCL12 CXCL13 CXCL14 CXCL2 CXCL3 CXCL5 CXCL6 CXCL8 CXCL9
Column: ijms-23-05181.nxml--Chemokines
Caption: within the LP, such as monocytes/macrophages, dendritic cells, granulocytes, NK cells, T- and B-lymphocytes (**Table 2**)  List of chemokines expressed by IMCs under steady-state and inflammatory conditions. Target cell information is based on the Uniprot database. Ba—basophils; BC—B cells; DC—dendritic cells; Eo—eosinophils; HSC—hematopoietic stem cells; Ly—lymphocytes; Mo—monocytes; Mac—macrophages; Neu—neutrophils; NK—NK cells; TC—T cellsCCL2CCL3CCL5CCL7CCL8CCL11CCL13CCL19CCL21CXCL1CXCL2CXCL3CXCL5CXCL6CXCL8CXCL9CXCL10CXCL11CXCL12CXCL13CXCL14

Paper: PMC9100044
